Paper: PMC10364406
Source: Rummagene, which extracts columns of genes from supplementary tables. Genes are given as human symbols even where the study used another organism, and not in the table's order.

Column: 12876_2023_Article_2891.pdf-3-Gene_name
Genes (8): EIF4A1, MT-ATP6, MT-CO2, MT-ND4, RNASEH2B, RPL18A, SEC13, TSPAN8

Column: 12876_2023_Article_2891.pdf-4-Node; 12876_2023_Article_2891.pdf-4-Ensembl
Genes (8): ATP5F1A, ATP5F1B, ATP5F1D, COX6C, COX7A2, NDUFS3, RPL8, RPS16
